Paper: PMC7878838 (part 1 of 8)
Gene lists read by software from the paper's tables and supplementary files (Rummagene). Names were converted to human gene symbols, whatever the organism studied; row order is not kept.

Column: mmc6.xlsx-Tab_a-REAG_vs_ORG
Caption: ∗p < 0.05, MONs versus ORGs analyzed by t test, two tailed. See also **Table S5**  Table S5. Differential Gene Expression (DGE) Analysis between REAGs and ORGs at Three Time Points, TD2, TD11s and TD31
Genes (1750): AAGAB, AATF, ABCA1, ABCA13, ABCC4, ABHD2, ABHD6, ACAA2, ACADL, ACAP3, ACAT2, ACSL1, ACSL3, ACSL4, ACSM1, ACTN1, ACVR2A, ADA2, ADAM19, ADAMTS10, ADAMTS12, ADAMTS15, ADAMTS18, ADAMTS19, ADAMTS2, ADAMTS20, ADAMTS3, ADAMTS8, ADAMTSL4, ADCY1, ADCY2, ADD3, ADGB, ADGRA1, ADGRB3, ADGRD1, ADGRD2, ADGRG1, ADGRL2, ADGRV1, ADI1, ADRA2A, ADTRP, AGBL1, AGT, AHNAK, AHR, AIF1L, AJUBA, AK7, AKAP12, ALCAM, ALDH6A1, ALDH7A1, ALDOA, ALDOC, ALPK2, ALPK3, AMOTL1, AMOTL2, AMY2B, ANGPT2, ANGPTL4, ANKH, ANKRD13B, ANKRD18A, ANKRD30BL, ANKRD34B, ANLN, ANO4, ANOS1, ANXA1, ANXA2, ANXA3, ANXA5, ANXA6, AOPEP, AP1S2, AP1S3, APC2, APCDD1, APH1B, API5, APOB, ARAP2, ARHGAP10, ARHGAP11A, ARHGAP29, ARHGAP32, ARHGAP33, ARHGDIG, ARHGEF10L, ARK2C, ARL4C, ARL6IP1, ARMC3, ARNT2, ARPP21, ARRDC3, ARRDC4, ARVCF, ARX, ASAH1, ASCL1, ASF1B, ASIC2, ASNS, ASPG, ASPM, ASPNAT, ATF3, ATOH7, ATOSB, ATP10D, ATP11C, ATP1A2, ATP1A3, ATP1B2, ATP2A3, ATP2B1, ATP2B2, ATP2B4, ATP6V0D1, ATP6V1D, ATP7B, ATRNL1, AURKA, AUTS2, AVPR1A, AXIN2, B2M, B3GALNT2, B3GAT1, B4GALT1, BAALC, BACH2, BAMBI, BANF1, BARHL2, BBOF1, BBX, BCAM, BCAP31, BCAR3, BCL2, BCL3, BCL9, BDKRB2, BEX1, BHLHE22, BHLHE40, BICDL1, BIRC5, BLM, BMP2, BMP4, BMP7, BMPER, BMPR1B, BNIP3, BRAT1, BRCA1, BRCA2, BRD8, BRI3BP, BRINP2, BRWD3, BST2, BSX, BTAF1, BTN3A1, BUB1, BUB1B, BUB3, C11orf87, C1QL3, C20orf203, C6orf141, C7orf57, C9, CA10, CA12, CA14, CA2, CA4, CA8, CABS1, CACNA1A, CACNA1C, CACNA1H, CACNA2D3, CACNB2, CACNG6, CACNG7, CADM1, CADM4, CADPS, CALB1, CALCR, CALM2, CALU, CALY, CAMK1D, CAMK2N1, CAP1, CAPG, CAPN5, CAPN6, CAPSL, CARD10, CASP3, CAV1, CAVIN1, CBARP, CBFA2T3, CBLN1, CBX1, CBX2, CBX4, CCDC136, CCDC141, CCDC150, CCDC152, CCDC170, CCDC198, CCDC27, CCDC40, CCDC60, CCDC80, CCDC88B, CCN1, CCN2, CCNA2, CCNB1, CCND1, CCND2, CCNO, CD109, CD247, CD36, CD44, CD59, CD82, CDC20B, CDC25B, CDC42, CDC42EP4, CDC6, CDC7, CDCA2, CDCA5, CDH10, CDH11, CDH15, CDH18, CDH20, CDH23, CDH5, CDH6, CDH7, CDK1, CDK2AP2, CDK6, CDKN1C, CDKN3, CDS1, CELF2, CELF3, CELSR2, CEMIP, CENPA, CENPE, CENPF, CENPI, CENPK, CENPN, CENPU, CEP128, CEP135, CEP152, CEP19, CEP295, CEP41, CEP55, CEP78, CETN2, CFAP107, CFAP126, CFAP144, CFAP157, CFAP210, CFAP276, CFAP410, CFAP43, CFAP44, CFAP45, CFAP46, CFAP47, CFAP52, CFAP54, CFAP65, CFAP69, CFAP70, CFAP74, CFAP90, CFAP95, CFI, CFTR, CHAF1B, CHMP4C, CHRDL2, CHRM2, CHRNA4, CHST11, CHST5, CIART, CILP2, CIMAP1B, CIMAP3, CIMIP5, CIP2A, CIT, CITED2, CKAP2L, CKB, CKS1B, CKS2, CLCN5, CLDN1, CLDN2, CLDN6, CLEC19A, CLIC6, CLIP4, CLK1, CLK4, CLMB, CLSTN2, CLU, CLUL1, CLXN, CLYBL, CNGB1, CNN2, CNNM1, CNOT12, CNR1, CNTFR, CNTN2, CNTN3, CNTNAP1, COBLL1, COL11A1, COL9A1, COL9A2, COLEC12, COMMD8, COPB2, COPRS, COPZ1, CORIN, CPAMD8, CPEB2, CPED1, CPM, CPNE8, CPVL, CRACR2B, CRB1, CRB2, CREB5, CREG1, CRH, CRHR1, CRISPLD1, CRK, CROCC, CROT, CRX, CSMD2, CSPG5, CTIF, CTNNBIP1, CTSL, CTSV, CTTNBP2NL, CUX2, CWC15, CX3CL1, CXCR4, CXXC4, CYB5B, CYP27C1, CYP2W1, CYP51A1, CYYR1, DAAM2, DAB1, DAB2, DACT3, DAP, DARS2, DAW1, DBI, DCC, DCDC1, DCLK2, DCN, DCT, DCUN1D4, DCX, DDAH1, DDIT4, DDX60L, DEGS1, DENND1A, DENND1B, DEPDC1, DGKB, DGKG, DHCR24, DHFR, DHRS3, DHX40, DIP2C, DKK1, DKK3, DLEC1, DLG3, DLGAP5, DLK1, DLL1, DMD, DMRT3, DMRTA2, DNA2, DNAAF1, DNAAF3, DNAH10, DNAH11, DNAH5, DNAH6, DNAH7, DNAH9, DNAI3, DNAI4, DNAI7, DNAJB4, DNALI1, DNHD1, DNM1, DNMBP, DOCK10, DOCK6, DOCK8, DOK5, DPH3, DPP10, DPP7, DPPA4, DPY19L1, DPY19L3, DPYSL3, DRC1, DRC7, DRD4, DSCAML1, DSN1, DSP, DSTN, DTL, DTX3L, DUSP15, DUSP26, DUSP4, DUSP6, DUSP8, DYNLRB2, DYNLT5, DZIP3, E2F7, E2F8, EBF1, ECM1, ECT2, EDARADD, EEF1B2, EEF2K, EFCAB12, EFCAB13, EFEMP1, EFEMP2, EFHB, EFHC1, EFNA5, EFNB1, EFNB2, EFR3B, EFS, EGFR, EGR1, EI24, ELAPOR2, ELAVL3, ELAVL4, ELK4, ELMOD1, ELMOD2, ELOVL5, EMID1, EMILIN1, EMP1, EN2, ENC1, ENDOD1, ENGASE, ENKUR, ENO1, ENO2, ENO4, ENY2, EOMES, EPAS1, EPHA3, EPHA7, EPHB6, ERBB3, ERCC6L, ERG28, ERH, ERI1, ERMN, ESCO2, ESM1, ESPN, ESRRB, ETV1, ETV3L, ETV4, ETV5, EXD3, EYA2, F13A1, F5, FAM107A, FAM110C, FAM111A, FAM111B, FAM117A, FAM169A, FAM171A2, FAM171B, FAM181B, FAM219A, FAM81B, FANCD2, FANCD2OS, FANCI, FAP, FARP1, FASTKD3, FAT4, FBN1, FBN2, FBRSL1, FBXL14, FBXL17, FBXO5, FCHO1, FDPS, FEN1, FEZF1, FEZF2, FGF12, FGF8, FGF9, FGFBP2, FGFBP3, FGFR2, FGFRL1, FIGN, FIRRM, FJX1, FLRT2, FLRT3, FLVCR2, FMO1, FNDC5, FOLR1, FOS, FOSB, FOXF2, FOXG1, FOXJ1, FOXK1, FOXM1, FOXN4, FOXO6, FOXP2, FOXRED2, FREM1, FRMD4B, FRY, FRZB, FUT3, FUT9, FYB2, FYN, FZD1, FZD2, FZD4, FZD6, FZD7, FZD8, G2E3, GABRA3, GABRB2, GABRE, GABRG3, GABRQ, GAD1, GADD45B, GALNT1, GALNT10, GALNT18, GALNTL6, GAP43, GAREM2, GAS1, GAS7, GASK1B, GATA2, GATA5, GCGR, GCNT1, GDE1, GDF7, GDNF, GDPD2, GEN1, GET4, GGCX, GGH, GHR, GINS1, GINS4, GIPC2, GJA1, GJA3, GLCCI1, GLIS3, GLYCTK, GMPR2, GNAI2, GNAO1, GNG11, GNG12, GNGT1, GPA33, GPATCH2L, GPC1, GPC6, GPD2, GPHN, GPI, GPM6A, GPNMB, GPR153, GPR173, GPR39, GPRC5B, GPSM1, GPX3, GPX8, GRAMD1B, GREB1, GREB1L, GREM1, GRHL3, GRIA2, GRIK1, GRIN2D, GRIP2, GRK3, GRM1, GRM2, GRM4, GRM8, GRN, GSDMB, GSDME, GSG1L, GSTM2, GSTP1, GTF2H3, GTSE1, GUCY2F, GULP1, GXYLT1, GZMA, H1-0, H2BC21, H4C8, HABP4, HACD3, HAGHL, HAS2, HAT1, HDAC10, HDAC9, HDC, HECTD2, HERC2, HES1, HES4, HES5, HEXD, HEYL, HID1, HIF3A, HIP1R, HJURP, HK2, HKDC1, HLCS, HMGB1, HMMR, HNRNPH2, HOATZ, HOOK1, HPCAL4, HPGD, HPSE2, HRC, HS1BP3, HS3ST2, HS6ST1, HSBP1, HSD17B2, HSPA12A, HSPA8, HSPB8, HSPH1, HTR1D, HTR2C, HTRA3, HUNK, HYCC1, HYDIN, IBTK, ICAM2, ID1, ID2, ID3, IDE, IDI1, IER2, IER3, IFIT1, IFITM1, IFITM2, IFITM3, IFNLR1, IFT22, IFT57, IFT70A, IFT80, IGFBP2, IGFBP4, IGFBP7, IGFBPL1, IL11RA, IL17RD, IL18BP, IL1RAPL1, IL3RA, IMMP2L, INCENP, INF2, INPP5D, INPPL1, INSM2, INTU, IQGAP1, IQGAP3, IQUB, ISM1, ITGA2, ITGA2B, ITGA4, ITGA6, ITGB5, ITIH5, ITPKB, JAKMIP1, JHY, JUNB, KAT2A, KAT2B, KAT6B, KAT7, KBTBD11, KCNA1, KCNC1, KCND3, KCNH2, KCNH7, KCNH8, KCNIP3, KCNJ12, KCNJ13, KCNJ2, KCNK10, KCNK5, KCNMB4, KCNN1, KCNQ1, KCNQ2, KCNQ3, KCNT2, KCTD17, KDM3A, KDM4B, KDM6B, KIAA1549L, KIF11, KIF14, KIF15, KIF18A, KIF1C, KIF20B, KIF21B, KIF23, KIF24, KIF25, KIF26A, KIF2C, KIF4A, KIF5A, KIF5C, KIFC1, KIT, KITLG, KLF12, KLF5, KLF6, KLHDC8A, KLHL29, KLHL35, KMO, KMT5C, KNDC1, KNL1, KPNA2, KRT18, KRT19, KRTAP5-4, L1TD1, LAMA3, LAMC3, LAMP2, LATS2, LAYN, LCTL, LDB2, LDHA, LFNG, LGALS3BP, LGI1, LGR5, LHFPL3, LHFPL6, LHX2, LIFR, LIMD2, LIMS2, LINGO2, LINGO3, LIPA, LIPG, LMNTD2, LMO4, LMX1A, LNPEP, LOXL4, LPAR1, LPGAT1, LPIN2, LPL, LRATD1, LRATD2, LRIG1, LRP1B, LRP4, LRP5, LRRC3B, LRRC4, LRRC46, LRRC8B, LRRC8C, LRRC8D, LRRFIP2, LRRIQ1, LRRTM4, LRTM1, LSM5, LSR, LYPD1, LZTFL1, MAB21L2, MAD2L1, MAF, MAFB, MAGT1, MAL2, MAMDC2, MAML3, MAMLD1, MAN1C1, MAN2A1, MAN2C1, MAP3K19, MAPK11, MAPK12, MAST3, MATCAP2, MBD5, MCAM, MCHR1, MCPH1, MDGA1, MDH1, MDH1B, MEA1, MECOM, MED12L, MEGF11, MEIS2, MEIS3, MELK, MEOX1, MET, METRN, MEX3B, MFAP3, MICAL1, MICALL2, MIF, MITF, MKRN3, MLF1, MLH1, MME, MMP17, MMP23B, MMRN2, MMS22L, MN1, MNMIP1, MNS1, MOV10, MOXD1, MPHOSPH6, MPPED1, MPPED2, MPZL3, MRAP2, MRC2, MRPL51, MRPS22, MS4A6A, MS4A8, MSTN, MSX1, MSX2, MT-CO2, MT-CO3, MT-ND4L, MT-ND6, MT1F, MTCL1, MTR, MTRR, MTSS1, MTURN, MUC4, MVD, MVP, MXD4, MXRA5, MXRA8, MYBL1, MYBPC1, MYCN, MYD88, MYH15, MYL12A, MYL6, MYL9, MYLK, MYO15B, MYO3A, MYO3B, MYO5C, MYO6, MYOF, MYRF, NAALAD2, NABP1, NARF, NAV1, NBEA, NBPF10, NCAN, NCAPG, NCAPG2, NCAPH, NCKAP5, NDC1, NDC80, NDNF, NDRG1, NDRG4, NDST4, NDUFB9, NEBL, NECTIN1, NECTIN3, NEDD1, NEDD9, NEFM, NEIL3, NEK10, NEK2, NEMP1, NEUROD1, NEUROG2, NFIA, NHLH1, NIF3L1, NKAIN1, NKAIN3, NKAIN4, NLGN1, NLN, NMRK2, NMU, NNAT, NOG, NOL12, NOSTRIN, NOTCH1, NOTCH2, NPAS3, NPDC1, NPHP1, NPIPB3, NPNT, NPY1R, NPY2R, NPY5R, NQO1, NR2E1, NR2F1, NR2F6, NR4A2, NR5A1, NRAP, NRARP, NRCAM, NRIP3, NRN1, NRP1, NRP2, NT5C2, NT5DC2, NTF3, NTM, NTN5, NTRK2, NTRK3, NTSR1, NUDC, NUDT15, NUF2, NUP62CL, NUSAP1, NWD2, OAT, OPCML, OPLAH, ORC6, OSBPL11, OSBPL3, OSTC, OTOG, OTOP1, P2RX2, P2RX3, P2RY12, P3H2, P4HA1, PABPC4, PACSIN1, PADI2, PADI3, PAG1, PAK5, PALM2AKAP2, PALMD, PAQR4, PAQR8, PARM1, PARP12, PARP9, PATJ, PAX3, PAX7, PAX8, PCBP4, PCDH10, PCDH15, PCDH17, PCDH18, PCDH20, PCDH7, PCDH9, PCLO, PCSK1, PCSK5, PCSK9, PCYOX1, PDE10A, PDE4DIP, PDE6B, PDE9A, PDGFA, PDGFD, PDIA2, PDK1, PDLIM5, PDP1, PDYN, PDZRN4, PENK, PFKFB4, PFKP, PGK1, PGM1, PGRMC1, PHB1, PHF1, PHF21B, PHLDA1, PHLPP1, PI4KA, PID1, PIH1D2, PIK3C2B, PIK3R1, PKDCC, PKHD1, PKM, PKMYT1, PLAC9, PLAG1, PLAT, PLCG2, PLCH1, PLCH2, PLEKHA1, PLEKHG5, PLEKHG6, PLEKHH1, PLK2, PLK4, PLPP4, PLS3, PLTP, PLVAP, PLXDC2, PLXNA4, PMP22, PNCK, PNRC1, POC1A, POC1B, POF1B, POGLUT3, POLQ, POLRMT, POMC, POSTN, POU3F1, POU3F3, PPA1, PPFIA4, PPIAL4A, PPIF, PPIL1, PPIL3, PPIL6, PPM1H, PPM1J, PPME1, PPP1R3B, PPP2R5B, PRC1, PRCP, PRDM4, PRDX6, PRKCQ, PRMT8, PRND, PRNP, PRODH, PROM1, PRR11, PRR29, PRRG4, PRRT2, PRRX1, PRSS33, PRTFDC1, PSD, PSEN2, PSMC3, PSMD1, PSMD10, PTCH1, PTCHD1, PTCHD4, PTER, PTGS1, PTN, PTP4A1, PTPN5, PTPRC, PTPRH, PTPRR, PTPRZ1, PTRH1, PTTG1, PURG, PYGL, RAB11FIP1, RAB11FIP4, RAB31, RAB32, RAB36, RAB3A, RAB3B, RAB8B, RABL2B, RACGAP1, RAD51AP1, RADIL, RAI14, RAP1GAP2, RARB, RASA4B, RASGRF1, RASL11B, RASSF7, RASSF8, RBBP8, RBFOX1, RBM47, RBMS1, RBMS2, RBMS3, RCOR2, RDH10, RDX, RECQL, REDIC1, REEP3, RELN, RERE, RFC5, RFK, RFLNB, RFWD3, RGCC, RGMA, RGMB, RGS11, RGS20, RGS5, RGS7, RHBDL3, RHNO1, RHOB, RHOC, RHOH, RHOT2, RHOU, RIBC2, RIMKLA, RIPPLY3, RNASEH2A, RNASET2, RND3, RNF112, RNF130, RNF141, RNF152, ROBO1, ROBO3, ROPN1L, ROR1, RORA, RPGR, RRM1, RRM2, RSPH1, RSPH4A, RSPO2, RSPO3, RTKN2, RTTN, RUSC2, RWDD2B, RXRG, S100B, S1PR3, SACK1H, SALL4, SAMD15, SAMD5, SARM1, SAT1, SAXO2, SAXO6, SBK2, SC5D, SCARA3, SCD5, SCG2, SCG5, SCMH1, SCML1, SCN3A, SCN4A, SCN5A, SCNN1D, SCRT1, SCRT2, SCUBE1, SCUBE2, SCUBE3, SDC2, SDIM1, SEC14L5, SEL1L3, SELENOP, SEMA3A, SEMA3C, SEMA3E, SEMA5A, SEMA5B, SEMA6B, SEMA6D, SERINC5, SERPINE2, SERTAD2, SERTM1, SESN1, SESN3, SEZ6L, SF3A3, SFRP1, SGCB, SGIP1, SGK2, SGO1, SGO2, SGPP2, SGSM2, SH3BP1, SH3D19, SH3PXD2A, SH3RF1, SH3RF3, SH3TC2, SHB, SHC2, SHD, SHISA2, SHISA9, SHMT2, SHOC1, SHOX2, SHROOM4, SHTN1, SIAE, SIK1, SIM1, SIM2, SIX1, SKA1, SKA3, SLC12A2, SLC16A10, SLC16A3, SLC17A6, SLC17A7, SLC1A2, SLC1A3, SLC20A1, SLC23A2, SLC25A21, SLC25A26, SLC27A3, SLC29A1, SLC2A1, SLC2A13, SLC30A2, SLC35G1, SLC37A1, SLC38A11, SLC3A2, SLC44A5, SLC45A3, SLC4A10, SLC4A4, SLC4A5, SLC4A7, SLC6A11, SLC6A3, SLC6A8, SLC7A5, SLC7A6, SLC7A8, SLC8A2, SLC8A3, SLC9C2, SLCO2A1, SLCO4A1, SLF2, SLFN11, SLFN13, SLIT2, SLIT3, SLITRK1, SMAD9, SMARCE1, SMC2, SMC4, SMC5, SMIM3, SMOC1, SMS, SMTNL1, SMYD3, SNAI2, SNAP91, SNCA, SNTB1, SOCS6, SOD3, SORBS2, SORCS1, SORCS2, SORL1, SOST, SOX1, SOX10, SOX11, SOX2, SOX21, SOX3, SOX4, SOX5, SP5, SPA17, SPAG1, SPAG17, SPAG4, SPAG5, SPAG6, SPAG8, SPART, SPATA17, SPATA18, SPATS2L, SPC25, SPDL1, SPEF1, SPEF2, SPEG, SPOCK1, SPON1, SPRY1, SPRY2, SPRY4, SPTBN2, SPTLC3, SRCIN1, SRD5A3, SRGAP2, SRGAP3, SRL, SS18, SSBP2, SSC4D, SST, SSTR2, SSTR5, ST18, ST6GALNAC6, ST7L, STARD4, STC1, STC2, STIL, STK17A, STK32A, STMN2, STMN4, STON1, STON1-GTF2A1L, STON2, STOX2, STPG4, STRIP2, STUM, STX3, SULF1, SUSD6, SYNM, SYP, SYT1, SYT10, SYT17, SYT4, SYT7, SYTL5, TACC3, TACR3, TAF4B, TAGLN, TAGLN2, TANC1, TBC1D24, TBC1D26, TBC1D30, TBC1D32, TBC1D9, TBR1, TBX18, TBX3, TBX4, TCEAL9, TCF7, TCF7L2, TCIM, TCTN2, TEF, TEKT1, TENM1, TES, TET1, TEX9, TFAP2B, TFPI, TFPI2, TFRC, TGFB1, TGFBI, TGIF2, TH, THADA, THBS1, TIMELESS, TINCR, TK1, TKT, TKTL1, TLCD3B, TLE1, TLE5, TLX2, TMC5, TMEFF2, TMEM106C, TMEM109, TMEM117, TMEM131L, TMEM132E, TMEM169, TMEM178A, TMEM200A, TMEM231, TMEM259, TMEM260, TMEM47, TMEM54, TMEM65, TMEM97, TMOD3, TMPRSS9, TMSB15A, TMT1A, TMX4, TNC, TNFAIP2, TNFRSF1B, TNFRSF21, TNFRSF25, TNIK, TNIP1, TNR, TNXB, TOGARAM2, TOP2A, TOX3, TP53, TP73, TPM1, TPP1, TPX2, TRAM1, TRAM2, TRERF1, TRH, TRIM2, TRIM59, TRIM66, TRIM8, TRIOBP, TROAP, TRPM3, TRPM4, TRPV4, TSHZ1, TSHZ2, TSN, TSPAN15, TSPAN2, TSPAN32, TSPOAP1, TTC29, TTC7A, TTC9, TTK, TTLL10, TTLL2, TTLL9, TTYH1, TTYH2, TUBA1C, TWF1, TXLNB, TXNIP, TXNRD3, TYMS, TYRP1, UAP1L1, UBE2C, UBE3D, UBL3, UBLCP1, UBXN10, UBXN11, UGT8, UNC13B, UNC5C, UNC5D, UNCX, UPK3BL1, USH2A, USP13, USP20, USP46, UVSSA, VAMP2, VASN, VAX1, VCAM1, VCL, VEGFA, VGF, VGLL3, VMA12, VPS35, VRK1, VSIG1, VSTM2L, VTN, VWA3A, VWA3B, VWC2, WASF3, WDFY1, WDHD1, WDR1, WDR49, WDR86, WFDC2, WHRN, WIPF3, WLS, WNT1, WNT10B, WNT2B, WNT3A, WNT4, WNT5A, WNT5B, WNT7A, WNT7B, WNT8B, WNT9A, WSB1, WSCD1, WSCD2, XKR7, XPR1, XYLT1, ZBTB16, ZBTB20, ZBTB46, ZFP36L2, ZFPM1, ZFTA, ZHX1, ZIC5, ZIK1, ZMYM2, ZMYND10, ZNF106, ZNF160, ZNF185, ZNF268, ZNF331, ZNF385C, ZNF395, ZNF462, ZNF467, ZNF474, ZNF516, ZNF584, ZNF93, ZPBP, ZPLD1, ZSWIM4, ZWILCH, ZWINT, ZYG11A

Column: mmc6.xlsx-Tab_a-Unnamed_4
Genes (875): ABCC4, ABHD2, ABLIM1, ACADL, ACSS1, ADAM19, ADAMTS12, ADAMTS15, ADAMTS19, ADCYAP1R1, ADGB, ADGRG1, ADGRG6, ADGRV1, AGBL2, AHNAK, AIF1L, AK7, AK9, AKAP14, ALCAM, ALDH1A3, ALDH1L2, ALKAL2, AMPD3, ANKDD1B, ANKRD13B, ANKRD30BL, ANO4, ANO6, ANXA1, ANXA11, ANXA2, ANXA3, ANXA4, ANXA6, AOPEP, APC2, APCDD1L, APOBEC4, APOE, ARHGAP10, ARHGAP19, ARHGAP42, ARHGEF19, ARL4C, ARMC2, ARMC3, ARSJ, ARX, ASCL1, ASNS, ATF4, ATF5, ATOH1, ATXN1, AXIN2, B3GALNT2, B3GAT1, B4GALT1, BAAT, BAMBI, BCAM, BCAT1, BCL6B, BDKRB2, BEND4, BIRC5, BLCAP, BMP4, BMP7, BMPR1B, BNIP3, BRINP2, BSX, BTBD19, C11orf16, C11orf87, C12orf60, C22orf15, C5AR1, C6, C7, C7orf57, C9, CA10, CA2, CA8, CACNA2D4, CADM2, CADPS2, CALCB, CALD1, CAPG, CAPSL, CATIP, CAVIN1, CAVIN2, CBS, CBX2, CC2D2A, CCBE1, CCDC13, CCDC146, CCDC170, CCDC180, CCDC198, CCDC30, CCDC40, CCDC60, CCDC80, CCN1, CCN2, CCNA2, CCND2, CCNO, CD36, CD83, CDC20B, CDC42BPG, CDC42EP4, CDCA7, CDH4, CDH6, CDHR1, CDHR3, CDHR4, CDK2AP2, CDK6, CDKN2B, CDS1, CELSR2, CENPE, CEP126, CETN2, CFAP100, CFAP107, CFAP144, CFAP157, CFAP161, CFAP206, CFAP251, CFAP276, CFAP299, CFAP43, CFAP44, CFAP45, CFAP46, CFAP47, CFAP52, CFAP53, CFAP54, CFAP57, CFAP61, CFAP65, CFAP69, CFAP70, CFAP74, CFAP77, CFAP90, CFAP91, CFAP96, CFI, CGNL1, CHAC1, CHRDL1, CHRM2, CHRNA4, CHST11, CHST5, CHST8, CIMAP3, CIMIP2B, CIMIP5, CKB, CLCN5, CLDN1, CLDN11, CLDN19, CLEC19A, CLIC4, CLIC6, CLMN, CLSPN, CLSTN2, CLUL1, CLXN, CNKSR3, CNNM2, CNTF, CNTFR, CNTN2, CNTN3, CNTN5, CNTNAP4, COBL, COBLL1, COL17A1, COL21A1, COL4A1, COL4A2, COL4A3, COL4A4, COL6A3, COL9A1, COL9A3, COLEC12, CPLX2, CPVL, CPXM2, CREB3L2, CREB5, CREG2, CRPPA, CRX, CSMD3, CSPG5, CTBS, CTSA, CTSL, CTSV, CXCL14, CYP26A1, DAB1, DAB2, DAW1, DCC, DCDC1, DCDC2, DCDC2B, DDAH1, DDIT4, DDR2, DEK, DEPDC1B, DISP1, DKK2, DLEC1, DLK1, DLL1, DLX2, DMRTA1, DMRTA2, DNAAF1, DNAAF11, DNAAF6, DNAH1, DNAH11, DNAH12, DNAH2, DNAH5, DNAH6, DNAH7, DNAH9, DNAI1, DNAI2, DNAI3, DNAI4, DNAI7, DNAJB13, DNAJB5, DNAJC25, DNAJC25-GNG10, DNALI1, DPP10, DRC1, DRC3, DRC7, DSP, DTHD1, DTNA, DTX4, DYDC1, DYNC1I1, DYNC2H1, DYNLRB2, DYNLT4, DYNLT5, EBF2, ECM2, EDEM2, EDNRA, EDNRB, EFCAB12, EFCC1, EFEMP1, EFHB, EFHC1, EFHC2, EFNB1, EFNB2, EGFL6, ELAVL2, ELAVL3, ELAVL4, ELL2, EMP1, EMX1, EMX2, ENKUR, ENO4, ENPP2, ENTPD3, EOMES, EPHA6, EPHB2, EPHX1, ESM1, ETV3L, EVA1A, EXTL1, EYA2, F5, FABP6, FAM110C, FAM171B, FAM216B, FAM219A, FAM81B, FANK1, FBLN5, FBN1, FBXL14, FDFT1, FEZF1, FEZF2, FGF12, FGFBP2, FGFBP3, FGFR2, FGFR3, FHAD1, FHOD3, FNDC5, FOLR1, FOXG1, FOXJ1, FOXP2, FREM2, FRMD3, FSIP1, FSTL1, FYB2, FZD7, GABRR1, GALC, GALNT10, GALNT14, GALNT3, GAREM2, GATA2, GATM, GBP1, GDF15, GHR, GJA1, GLB1L, GLIS3, GNAI2, GNAO1, GNS, GPA33, GPC4, GPM6B, GPNMB, GPT2, GRAMD1B, GRAMD2B, GREM1, GREM2, GRIK1, GRIP2, GRM8, GSG1L, GSTA3, GUCY1A2, GZMA, H1-0, H1-10, H2AX, HAP1, HDAC9, HEATR5A, HECTD2, HEG1, HERPUD1, HES4, HES5, HES6, HK2, HLA-DQB1, HMGA1, HMGA2, HMGCS2, HMX1, HOATZ, HOXB8, HPGD, HS6ST1, HSD17B2, HSPB8, HTR2A, HYDIN, ICAM2, ICAM5, ID4, IER3, IGFBP4, IGFBP7, IGFBPL1, IL1R1, IL5RA, IL6R, IMPG2, INHBE, INSM2, INSYN2A, IQCH, IQUB, IRAG2, IRX1, ISLR2, ISM1, ITGB5, ITPKB, JAZF1, JHY, JPT1, JUN, KANK1, KCND2, KCNE1, KCNJ13, KCNJ2, KCNK2, KCNQ1, KCNQ3, KDR, KHDRBS2, KIAA1549L, KIF26B, KIF6, KLHDC7A, KLHDC8A, KLHL35, KMO, KNTC1, KREMEN2, KRT86, L3MBTL4, LAMA2, LAMC3, LAYN, LDHA, LFNG, LHX2, LHX4, LHX5, LIFR, LIMA1, LIMD2, LIMS2, LMNB1, LOXL1, LPIN2, LRATD2, LRP1B, LRRC23, LRRC3B, LRRC46, LRRC7, LRRC71, LRRC9, LRRIQ1, LTBP3, LYPD6, LYPD6B, MAL2, MAMDC2, MAOB, MAP1LC3C, MAP3K19, MAPK15, MASP1, MATN2, MCM2, MCM4, MCM5, MCM7, MDH1B, MEGF10, MEOX1, MET, MEX3B, MFNG, MFSD2A, MITF, MKI67, MME, MMP17, MMP2, MN1, MNS1, MOCOS, MORN5, MOXD1, MPPED1, MS4A6A, MS4A8, MSX2, MTCL1, MUSK, MXRA5, MYBPC1, MYCL, MYCN, MYH14, MYH15, MYH9, MYL9, MYLK, MYLK4, MYO3B, MYO5C, MYOCD, MYOF, MYT1, NCAM2, NCAN, NCKAP5, NEBL, NECAB1, NECTIN1, NECTIN3, NEK10, NEK11, NEK5, NES, NEUROG2, NFATC2, NFIA, NGFR, NHLH1, NHLH2, NID2, NKAIN3, NKX6-2, NLGN1, NNAT, NOS1, NOTCH1, NPHP1, NPNT, NPR2, NQO1, NR2F1, NR2F2, NR4A1, NR5A1, NRAP, NRARP, NTF3, NTNG1, NTSR1, NUDT21, ODAD1, OLIG2, OLIG3, OPRK1, OR12D3, OR5V1, OSBPL3, OTOG, P3H2, PACRG, PALD1, PALMD, PARM1, PATJ, PAX3, PBXIP1, PCDH10, PCDH7, PCK2, PCNA, PCSK6, PDE11A, PDE1A, PDGFD, PDGFRA, PDGFRB, PDLIM5, PDZRN4, PEA15, PFKP, PHGDH, PHLPP1, PIK3C2B, PIK3R1, PIMREG, PITPNM1, PKDCC, PKHD1, PKNOX2, PLA2R1, PLAC9, PLCE1, PLEKHG4B, PLEKHH2, PLS3, PLTP, PLXNA4, PMCH, POSTN, POU3F2, POU3F3, PPA1, PPARGC1A, PPIL6, PPL, PPM1H, PPP1R14C, PPP1R15B, PRELP, PREX1, PRIMA1, PRMT7, PRMT8, PRNP, PROCR, PRODH, PROM1, PRR29, PSAT1, PSD4, PTCHD1, PTGS1, PTPRC, PTPRZ1, PTRH1, QKI, RAB11FIP1, RAB11FIP4, RAB38, RABL2A, RASD2, RASEF, RASGRF1, RASGRP1, RASL11B, RASSF9, RAX, RBMS1, RCOR2, RELN, RESP18, RFX4, RGMA, RGMB, RGS16, RGS5, RHBDL3, RHCG, RNF152, ROBO3, ROPN1L, RPE65, RPGR, RPS13, RPS16, RPS21, RSL24D1, RSPH1, RSPH4A, RSPO2, RSPO4, RUNX3, RXRG, S1PR1, SAMD11, SAMD15, SAMD4A, SAMD5, SAMHD1, SAPCD2, SAXO2, SAXO4, SCRT2, SDC2, SEC14L2, SEMA3C, SEMA5A, SEMA5B, SERINC5, SERPINF1, SESN2, SFRP1, SFRP2, SFXN3, SGMS2, SGPP2, SH3RF1, SH3RF3, SHH, SHMT2, SHROOM3, SHTN1, SIAE, SIGLEC11, SIX2, SLAIN1, SLC13A4, SLC16A1, SLC16A10, SLC17A8, SLC17A9, SLC1A2, SLC1A3, SLC1A5, SLC24A4, SLC25A13, SLC25A48, SLC35D3, SLC38A11, SLC38A2, SLC45A2, SLC4A5, SLC5A7, SLC6A11, SLC6A20, SLC6A5, SLC7A3, SLC7A6, SLC7A6OS, SLC7A8, SLIT1, SMCO3, SNCA, SNCAIP, SNTB1, SNTG1, SNTN, SNX25, SORCS1, SOSTDC1, SOX1, SOX2, SOX21, SOX3, SOX5, SP8, SPACA9, SPAG1, SPAG17, SPAG6, SPAG8, SPATA1, SPATA17, SPATA18, SPATS2L, SPEF2, SPMIP6, SPTLC3, SPX, SRL, SSC5D, ST7L, STC2, STING1, STK32B, STOML3, STON2, STPG1, STPG2, STRIP2, SULF1, SULT1C2, SULT1C3, SV2B, SVEP1, SYK, SYNE1, SYT4, SYT6, SYTL3, TAFA4, TAGLN, TANC1, TBR1, TCF7, TCTN1, TCTN2, TEKT1, TEKT3, TENM2, TES, TESK2, TEX15, TEX9, TFAP2C, TFPI, THBS1, THBS2, THRB, THSD4, TIE1, TLDC2, TLN2, TLX3, TMEFF2, TMEM117, TMEM158, TMEM163, TMEM200A, TMEM231, TMEM234, TMEM64, TMPO, TNC, TNFRSF1B, TOGARAM2, TOX2, TPD52L1, TPH1, TPM1, TPP1, TPPP3, TRH, TRIB3, TRIM67, TRPC5, TRPM3, TRPV4, TSHR, TSPAN9, TTC29, TTC34, TTLL10, TTLL9, TTYH1, TUBB3, TXK, TXNIP, TYRP1, UBXN10, UGT3A1, UHRF1, UNC5D, UNC80, UNCX, UPP2, USH1C, USP46, VAX1, VCAM1, VTN, VWA3A, VWA3B, VWA5B1, WDR38, WDR72, WDR76, WDR93, WIF1, WNT2B, WNT4, WNT5B, WNT7A, WNT7B, ZFYVE16, ZMYND10, ZNF106, ZNF367, ZNF474, ZNF487

Column: mmc6.xlsx-Tab_a-Unnamed_8
Genes (369): ABLIM1, ACADL, ACTG2, ADAMTS1, ADAMTS18, ADAMTS19, ADGB, ADGRG1, AFF3, AGR2, ALCAM, ALDH1L2, ALPL, ALX4, AMIGO2, APCDD1L, APOB, ARHGAP19, ARMC3, ARX, ASCL1, ASNS, ASPN, ATF3, ATF5, ATP1A2, B2M, B3GAT1, B3GLCT, BACH2, BATF2, BEND4, BEST4, BMP3, BMP4, BST2, BSX, BTBD19, C2orf80, C6, CA10, CA2, CADM2, CAPSL, CCBE1, CCDC141, CCDC170, CCDC190, CCDC3, CCDC80, CD248, CDH1, CDH10, CDH17, CDH4, CDK1, CENPF, CENPP, CEP85L, CFAP100, CFAP107, CFAP157, CFAP299, CFAP43, CFAP45, CFAP46, CFAP52, CFAP54, CFAP65, CFAP69, CFAP70, CFAP77, CFAP90, CFAP96, CHAC1, CHRM2, CIMAP3, CLDN1, CLDN16, CLDN7, CLEC19A, CLEC2A, CLGN, CLXN, CNTN5, COBLL1, COL21A1, COL25A1, COL4A1, COL9A1, COLEC12, CPLX4, CRISPLD2, CXCL10, DCN, DCT, DDC, DDIT3, DDX60, DDX60L, DIO3, DIPK2A, DISP1, DKK2, DLEC1, DLL1, DMBX1, DMRTA2, DNAAF1, DNAH11, DNAH7, DNAH9, DNAI2, DRC1, DTHD1, DTX3L, DYNC1I1, DYNLT5, ECM2, EDAR, EDNRB, EFCAB12, EFEMP1, EFNB1, EGFL6, EIF2AK2, ELAVL3, ENPP2, EPHA6, EPSTI1, ERFE, ETV3L, EVX1, EXTL1, F2RL1, FABP6, FAM107A, FAM216B, FAM3D, FAM81B, FBN1, FDFT1, FEZF2, FGA, FGB, FGF12, FHL5, FOLR1, FOXG1, FREM2, FRMD4B, FYB2, GALNT8, GATM, GDF15, GHR, GNA14, GNRH1, GPM6A, GRAMD2B, GRIP2, GRM8, HAP1, HERC5, HLA-A, HLA-B, HLA-C, HMGA2, HMGCS1, HMGCS2, HOATZ, HOXD9, HPD, HPN, HPSE2, HTRA3, ICAM2, IFI27, IFI44, IFI44L, IFI6, IFIH1, IFIT1, IFIT2, IFIT3, IGF2, IGFBP7, IGFBPL1, IL26, INSYN2A, IRF9, ISG15, ISL1, ISM2, JHY, KCND2, KCNG1, KCNJ13, KCNJ8, KCNQ3, KDR, KHDRBS2, KLHDC8A, KLRF2, LAMA4, LAMP3, LAYN, LHX2, LRATD1, LRFN5, LRRC2, LRRC71, LUM, MAEL, MAMDC2, MAOB, MAP3K19, MAPK15, MEGF10, MEOX1, MFAP4, MME, MMP21, MPPED1, MUSK, MX1, MXRA5, MYO3B, MYO5C, MYT1, NAA11, NCAN, NECAB1, NEURL1B, NFIB, NHLH1, NHLH2, NLRC5, NPTXR, NTNG1, NTRK2, NXPH4, OAS1, OAS2, OAS3, ODAD1, OPCML, PARP12, PARP14, PARP9, PAX5, PCDH10, PCK2, PDE1A, PDE7B, PDGFRA, PDLIM5, PITX2, PLSCR1, PLVAP, POU2AF1, POU3F3, PRLR, PRR29, PRSS35, PSAT1, PSD4, PSMB8, PSMB9, PTCHD1, PTH1R, PTPRC, PTPRZ1, PTRH1, RASD2, RASGRP1, RBMS3, RD3, RDH10, RFX4, RGMA, RGS8, RHCG, RIGI, RMI2, RPE65, RSPH1, RSPO2, RXRG, SALL1, SAMD9, SEMA3C, SERPINF1, SGMS2, SHMT2, SIGLEC11, SLC16A10, SLC16A12, SLC22A3, SLC26A7, SLC38A11, SLC4A5, SLC5A7, SLC7A11, SLCO1B3, SLCO1C1, SLFN11, SLIT1, SNTB1, SOD3, SORBS1, SOX1, SOX2, SOX3, SOX5, SP100, SP8, SPAG6, SPAG8, SPEF2, ST7L, STAT1, STOML3, STRA8, STRIP2, SYNPO2, TAC3, TAP1, TAP2, TBR1, TCIM, TEKT1, TFAP2C, TGFB2, TGFB3, THBS1, TLL1, TMEM163, TNN, TOGARAM2, TOP2A, TPPP3, TRH, TRHDE, TRIB3, TRIM25, TRIM67, TRPC7, TRPM3, TRPV4, TSHR, TSPAN12, TTC34, TYR, ULBP1, UNCX, VAX1, VWA3A, VWA5B1, WDR38, WFDC1, WFIKKN2, WNT2B, WNT7B, XAF1, ZC3HAV1, ZMYND10, ZNF474, ZNF804B
